Paper: PMC4736707
Gene lists read by software from the paper's tables and supplementary files (Rummagene). Names were converted to human gene symbols, whatever the organism studied; row order is not kept.

Column: 12967_2016_Article_783.nxml--Biomarker
Caption: rule developed from cohort #1, the multiplex assay achieved an overall diagnostic sensitivity of 0.8**5**  Biomarker performance of Multi-Array ® assay for bladder cancer detection in cohort #2IL8MMP9A1ATANGVEGFACA9MMP10APOEPAI1SDC110-biomarker combination
Genes (10): VEGFA SERPINA1 CA9 SERPINE1 MMP9 MMP10 CXCL8 ANG APOE SDC1
